Paper: PMC8471981
Source: Rummagene, which extracts columns of genes from supplementary tables. Genes are given as human symbols even where the study used another organism, and not in the table's order.

Column: biosensors-11-00314.nxml--Channel
Caption: five different layouts of pillar size and gap width (Figure 1 and Figure A1, **Table A1**)  Dimensions of the MFC chipC1C2C3C4C5C6C7C8C9C10
Genes (8): C12orf57, C2, C3, C4A, C5, C6, C7, C9
